Source: Rummagene, which extracts columns of genes from supplementary tables. Genes are given as human symbols even where the study used another organism, and not in the table's order.

Genes (12): GRIK2, GRIK5, GRM8, GRIA2, GRIN2B, GRM5, GRID1, GRIA1, GRIP1, GRM7, SLC1A2, GRIN2A
Column: ijms-23-03861.nxml--Gene
Caption: genes, to provide a comprehensive picture of the glutamatergic genetic risk factors for ASD (**Table 1**)  Candidate genes implicated in ASDSLC1A2GRIA2GRIN2BGRIA1GRIN2AGRIK2GRIK5GRIP1GRID1GRM5GRM7GRM8

Paper: PMC8998955
